Paper: PMC3482415
Source: Rummagene, which extracts columns of genes from supplementary tables. Genes are given as human symbols even where the study used another organism, and not in the table's order.

Column: nihms384727.nxml--Gene
Caption: 1. Meta-analyses results for lnBMI and obesity are listed in Supplementary Table 4 and **Table 3**  Meta-analysis of logistic re=gression of putative obesity-related SNPs and obesity, stratified by racial/ethnic groupEffect Size (95% CI)NEGR1TMEM18GNPDA2MTCH2SH2B1FTOMC4RKCTD15
Genes (8): TMEM18, SH2B1, MTCH2, FTO, GNPDA2, NEGR1, KCTD15, MC4R
